Paper: PMC8547565
Source: Rummagene, which extracts columns of genes from supplementary tables. Genes are given as human symbols even where the study used another organism, and not in the table's order.

Column: 12936_2021_Article_3955.nxml--Mediator_gene_name_OMIM_ID
Genes (47): BANK1, BCL3, BIRC7, CDKN2A, CREBBP, EEA1, EP300, FBXL19, HGS, KDM2A, KDM2B, LRRK2, LRSAM1, MAP3K1, MARCHF1, NFKB1, NFKB2, NFKBIA, NFKBIB, NFKBID, NFKBIZ, NOTCH1, PRDM1, PRDM10, RAG1, RAG2, RNASEL, RNF138, RNF19B, RNF216, STUB1, TONSL, TRAF2, TRAF3, TRAF4, TRAF5, TRAF6, TRAF7, TRIM21, TRIM22, TRIM25, TRIM33, TRIM69, TRPA1, WDFY1, WDFY2, XIAP

Column: 12936_2021_3955_MOESM7_ESM.docx-0-Gene_name
Caption: contained key proteins whereas the dense human network consisted of 32 clusters of which **7**  Additional file 7: Table S4. Degree, closeness, and betweenness centrality score for host candidate key proteins within the human functional network
Genes (6): HLA-B, ICAM1, IL10, PECAM1, TLR4, TNF
